Source: Rummagene, which extracts columns of genes from supplementary tables. Genes are given as human symbols even where the study used another organism, and not in the table's order.

Genes (2022): AAK1, AASDHPPT, AASS, AATF, ABCB10, ABCD3, ABHD12, ABHD15, ABHD17B, ABHD18, ABHD3, ABHD4, ABL1, ABRACL, ABRAXAS1, ACAA1, ACAA2, ACACA, ACADSB, ACAT1, ACBD3, ACBD5, ACBD6, ACP1, ACSL1, ACSL3, ACTG1, ACTR2, ACTR3, ACVR2A, ACY1, ADAM10, ADAM17, ADAM22, ADAM9, ADAR, ADAT2, ADD1, ADD3, ADGRA3, ADGRF3, ADH5, ADIPOR2, ADK, ADPRM, ADSL, AEBP2, AFF1, AFF4, AFG2A, AFG2B, AFG3L2, AGA, AGL, AGO3, AGPAT5, AGPS, AGTPBP1, AHCTF1, AHI1, AK2, AK3, AK4, AK5, AKAP13, AKAP7, AKAP9, ALCAM, ALDH3A2, ALDH9A1, ALDOA, ALG2, ALG5, ALKBH5, AMD1, AMMECR1, AMOTL1, ANAPC5, ANKHD1, ANKIB1, ANKRD12, ANKRD13C, ANKRD16, ANKRD17, ANKRD26, ANKRD28, ANKRD36, ANKRD40, ANKRD44, ANKRD46, ANKS1A, ANO6, ANP32A, ANP32B, ANP32E, ANXA2, ANXA2R, ANXA5, AP1AR, AP3B1, AP3M1, AP4E1, AP5M1, APAF1, APBA1, APBB1IP, APBB2, APMAP, APOLD1, APP, APPBP2, APPL1, ARAP2, ARF4, ARF6, ARFGEF1, ARHGAP10, ARHGAP11A, ARHGAP11B, ARHGAP17, ARHGAP18, ARHGAP21, ARHGAP26, ARHGAP5, ARHGDIA, ARHGDIB, ARHGEF12, ARID1B, ARID2, ARID4A, ARID4B, ARID5B, ARIH1, ARIH2, ARK2N, ARL1, ARL14EP, ARL3, ARL5B, ARL6IP1, ARL6IP6, ARL8B, ARMC8, ARPC2, ARPP19, ARPP21, ARRDC3, ARSG, ARSK, ARV1, ASAH1, ASAP2, ASB13, ASB3, ASCC3, ASH1L, ASH2L, ASPH, ATAD2, ATAD2B, ATAD5, ATE1, ATF4, ATG16L2, ATG3, ATG4B, ATIC, ATL2, ATOSA, ATP10D, ATP11B, ATP1B3, ATP2A2, ATP2C1, ATP5F1A, ATP5F1E, ATP5PB, ATP5PF, ATP8A1, ATP8B4, ATP9B, ATPSCKMT, ATRAID, ATRNL1, ATXN1, ATXN2, ATXN7, AUP1, AUTS2, AVEN, AZIN1, B3GALNT2, B3GALT4, B4GALT1, B4GALT4, BABAM2, BACH1, BACH2, BAG1, BAG2, BAG4, BAHCC1, BANK1, BARD1, BAZ1B, BAZ2B, BBX, BCAP29, BCAT1, BCL11A, BCL2, BCL2L11, BCL2L13, BCL7A, BEND4, BHLHE41, BICC1, BICD1, BIN2, BIRC2, BIRC6, BLK, BLM, BMP2K, BMPR1A, BMPR2, BOLA2B, BORCS5, BPTF, BRAF, BRD2, BRIP1, BTAF1, BTBD1, BTBD7, BTG1, BUB1, BZW1, C15orf40, C15orf61, C17orf58, C17orf67, C18orf32, C1orf21, C1orf50, C1orf53, C21orf91, C2CD5, C2orf69, C3orf38, C5orf24, C6orf120, C9orf40, CAAP1, CAB39, CACHD1, CACNB3, CACNB4, CALM2, CAMK1D, CAMK2D, CAMKMT, CAMLG, CAMSAP2, CAND1, CANX, CAPN7, CAPZA1, CARF, CARHSP1, CARNMT1, CASD1, CASK, CASP3, CASP6, CAT, CBFB, CCDC127, CCDC134, CCDC138, CCDC18, CCDC186, CCDC34, CCDC47, CCDC50, CCDC51, CCDC6, CCDC7, CCDC88A, CCNA2, CCNB2, CCND3, CCNJ, CCNL1, CCNT2, CCPG1, CCSAP, CCT5, CCT6A, CD109, CD2AP, CD44, CD46, CD47, CD96, CDC123, CDC25A, CDC27, CDC42EP3, CDC42SE1, CDC42SE2, CDC50A, CDC73, CDCA4, CDCA7, CDK13, CDK14, CDK2AP1, CDK6, CDKN1B, CDKN2A, CDKN2AIP, CDKN2C, CDKN3, CDPF1, CDYL, CEBPA, CEBPZ, CELF2, CENPF, CENPL, CENPN, CENPP, CENPU, CEP170, CEP192, CEP250, CEP350, CEP44, CEP55, CEP76, CEP78, CEP83, CEP85L, CEP95, CEPT1, CERS6, CERT1, CETN3, CFL2, CFLAR, CGAS, CGGBP1, CHAC2, CHD1L, CHD2, CHD9, CHEK1, CHORDC1, CHP1, CHPT1, CHRAC1, CHST11, CHST15, CHSY1, CIB1, CIP2A, CISD2, CITED2, CKS2, CLASP1, CLEC14A, CLEC2B, CLIC4, CLIP1, CLK1, CLOCK, CLPX, CLTC, CMC1, CMC2, CMPK1, CNBP, CNKSR3, CNOT2, CNOT6L, CNOT7, CNOT8, CNOT9, CNST, CNTLN, COA5, COA6, COG4, COG8, COMMD1, COMMD10, COMMD3, COPB1, COPS2, COQ5, COQ8A, CORO1C, COX18, COX20, CPEB2, CPEB3, CPED1, CPLANE1, CPNE8, CPSF2, CPSF3, CPSF6, CPSF7, CPXM1, CRCP, CREB1, CRISPLD1, CRKL, CRLF3, CRTAP, CRTC3, CRYBG3, CSAD, CSGALNACT2, CSKMT, CSPP1, CTBP2, CTBS, CTCF, CTNNB1, CTR9, CTSC, CUL1, CUL3, CXCR4, CXXC5, CYFIP1, CYP2R1, CYP4V2, CYP51A1, CYTH1, CYTIP, DAP3, DBF4, DCAF10, DCAF13, DCAF16, DCAF17, DCAF6, DCAF7, DCLK2, DCLRE1C, DDHD1, DDHD2, DDX1, DDX19B, DDX20, DDX21, DDX31, DDX42, DDX46, DECR1, DEGS1, DEK, DENND1B, DENND4A, DENND4C, DEPDC1, DEPDC1B, DERA, DESI1, DESI2, DGKD, DGKE, DGKZ, DHRS7, DHX29, DHX9, DIAPH1, DICER1, DIPK1A, DIS3L, DLAT, DLST, DMTF1, DMXL1, DMXL2, DNAAF2, DNAJA2, DNAJB14, DNAJB6, DNAJB9, DNAJC13, DNAJC2, DNAJC7, DNAJC9, DOCK11, DOCK4, DOCK7, DOCK8, DOLK, DONSON, DOP1A, DPY19L3, DPY19L4, DPYSL2, DPYSL3, DR1, DRAM2, DRC8, DRG1, DROSHA, DSCC1, DSE, DST, DTD2, DTNA, DTWD1, DUSP1, DUSP14, DUSP22, DUSP6, DUT, DYNC1LI1, DYNLT2, DYNLT2B, DYRK1A, DZIP3, E2F5, E2F7, EAF2, EBF1, ECHDC1, ECI2, EEA1, EEF1A1, EEF1B2, EFCAB5, EFR3A, EGR1, EID1, EIF2AK2, EIF3A, EIF3J, EIF3M, EIF4A2, EIF4E, EIF4ENIF1, EIF4G2, EIF4H, EIF5, ELF2, ELOVL5, ELOVL6, ELP1, ELP2, ELP4, EMB, EMC1, ENOPH1, ENPP4, EOGT, EP300, EPB41, EPM2AIP1, EPRS1, EPS8, ERAP1, ERBIN, ERC1, ERCC6L2, ERG, ERI2, ERLEC1, ERLIN1, ERMARD, ERO1A, ERP29, ERP44, ESCO1, ESR2, ESYT2, ETNK1, ETS1, ETS2, ETV6, EVI2B, EXO5, EXOC5, EXOC8, EXOSC6, EXOSC8, EZH2, EZR, FABP5, FADS2, FAF1, FAIM, FAM111A, FAM114A2, FAM120A, FAM120AOS, FAM133B, FAM162A, FAM177A1, FAM216A, FAM228B, FAM241A, FAM53B, FAM78A, FANCL, FAR2, FASTKD3, FBH1, FBXL14, FBXL17, FBXL5, FBXO11, FBXO22, FBXO30, FBXO34, FBXO4, FBXO42, FBXO45, FBXO5, FBXO7, FBXW11, FBXW2, FBXW4, FBXW7, FCHSD2, FDFT1, FDX1, FEM1B, FERRY3, FGD6, FGFBP3, FGFR1OP2, FHL1, FILIP1L, FIP1L1, FKBP7, FLI1, FLT3, FLVCR1, FMNL2, FNBP1, FNBP1L, FNBP4, FNDC3A, FNIP1, FNIP2, FNTA, FOSL2, FOXJ3, FOXN2, FOXO3, FOXP1, FOXP2, FRMD4B, FRS2, FRY, FSD1L, FUT4, FUT8, FYTTD1, FZD1, FZD3, G2E3, G3BP1, G3BP2, GAB1, GAB2, GABPA, GABPB1, GALK2, GALNT2, GALNT7, GAN, GART, GAS1, GAS7, GATAD2B, GATC, GCLM, GCNT1, GDI2, GEN1, GFPT1, GGNBP2, GIGYF2, GJC1, GLB1, GLG1, GLMN, GLRX2, GLRX5, GLS, GLT8D1, GLUD1, GMCL1, GMNN, GMPS, GNA13, GNAI1, GNAQ, GNAS, GNB4, GNG5, GNL3, GOLGA4, GOLGA8A, GOLIM4, GOLM1, GOLM2, GOLPH3, GPATCH8, GPCPD1, GPHN, GPR137C, GPR150, GPR176, GPR63, GPT2, GPX1, GRB2, GREM1, GRK4, GRSF1, GSPT1, GSR, GSTCD, GSTO1, GTF2B, GTF3C4, GTF3C6, GUCY1A1, H2BC12, H2BC5, H3-3A, H3C4, HACD2, HACD3, HADH, HADHA, HADHB, HAPSTR1, HASPIN, HBEGF, HDAC1, HDAC2, HDGF, HDGFL3, HDHD2, HDIP1, HDLBP, HEATR5B, HECTD1, HELB, HELLS, HENMT1, HHEX, HIF1A, HIGD1A, HILPDA, HINT1, HIPK2, HIPK3, HIVEP2, HLX, HMBOX1, HMCES, HMGA2, HMGB1, HMGB2, HMGCR, HMGN3, HMGXB3, HMMR, HMX3, HNRNPA3, HNRNPD, HNRNPDL, HNRNPF, HNRNPH1, HNRNPH3, HNRNPK, HNRNPR, HNRNPU, HNRNPUL2, HOMER1, HOOK3, HOPX, HOXA10, HOXA7, HOXA9, HP1BP3, HS2ST1, HSDL2, HSP90AA1, HSP90B1, HSPA4, HSPA4L, HSPD1, HSPE1-MOB4, HYLS1, IBTK, ICE2, ID2, ID3, IDI1, IER2, IER5, IFIH1, IFNAR1, IFT122, IFT56, IGF1R, IGF2BP3, IGFBP7, IKBIP, IKZF1, IKZF2, IKZF5, IL15RA, IL6ST, ILK, INO80D, INPP5D, INSR, INTS13, IP6K1, IPMK, IQCB1, IRAG2, IRAK1BP1, IRAK3, IRF1, IRF2, IRF2BP2, IRF8, IRS1, IRX5, IST1, ITFG1, ITGA2, ITGAL, ITGAV, ITGB1, ITGB1BP1, ITGB5, ITGB8, ITPKB, ITPR1, ITPR2, ITPRIPL1, ITSN2, JADE1, JAK2, JARID2, JKAMP, JMJD1C, JMJD6, JMY, KANSL1, KANSL1L, KARS1, KAT2B, KAT6A, KATNAL1, KCMF1, KCNQ5, KCTD20, KCTD3, KDM1A, KDM2A, KDM5A, KDM6A, KDSR, KHDC1, KHDRBS2, KIAA0825, KIAA1328, KIAA1586, KIAA1958, KIF11, KIF13A, KIF20B, KIF21A, KIF22, KIF2A, KIF5B, KLF3, KLF6, KLHDC2, KLHL11, KLHL14, KLHL20, KLHL42, KLHL6, KLHL8, KLHL9, KLLN, KLRF2, KLRK1, KMT2C, KMT2E, KPNA4, KPNA5, KRAS, KRIT1, KTI12, KTN1, L3HYPDH, L3MBTL3, LAMP5, LAMTOR5, LARP1B, LAT2, LATS1, LBR, LCK, LCOR, LDHA, LDHB, LDLRAD4, LEF1, LEMD3, LEO1, LEPROTL1, LIAS, LIG3, LIMD2, LIMS1, LIN54, LIN7C, LIPT1, LMBRD2, LMNB1, LMO2, LMO4, LNPEP, LNPK, LNX2, LONP2, LPAR5, LPIN1, LRBA, LRCH1, LRCH3, LRIG1, LRP6, LRR1, LRRC1, LRRC41, LRRC58, LRRC8B, LRRC8C, LRRC8D, LRRCC1, LRRFIP2, LRRK1, LSM1, LSM14A, LUC7L2, LYN, LYSMD3, MACIR, MACROH2A1, MAFG, MAGI3, MAML1, MAML3, MAN1A2, MANBA, MANEA, MAP2K1, MAP2K5, MAP3K1, MAP3K20, MAP3K4, MAP3K5, MAP3K8, MAP4, MAP4K3, MAP4K4, MAP4K5, MAPK1, MAPK6, MAPKAPK5, MARCKS, MARK1, MARS2, MASTL, MAT2A, MAT2B, MATR3, MAX, MBD5, MBLAC2, MBNL1, MBNL3, MBOAT1, MBP, MCEE, MCFD2, MCL1, MCM4, MCMBP, MCOLN2, MCU, MCUB, MDGA2, MDM2, MDN1, MED12L, MED13, MED13L, MED17, MEF2C, MEIS1, MEIS2, MELK, MEMO1, METAP1, METAP1D, METAP2, METTL15, METTL21A, METTL23, METTL2A, METTL8, MFSD11, MGAT2, MGAT4A, MGST2, MIA2, MICAL1, MIDEAS, MIER1, MIER3, MIMS1, MINDY2, MIPOL1, MIS18A, MKLN1, MLLT10, MLLT11, MMAA, MMADHC, MMP14, MMP16, MMS22L, MND1, MOB1B, MOB3B, MOB4, MON2, MORC3, MPC1, MPC2, MPHOSPH10, MPHOSPH9, MPPED2, MPZL1, MRC2, MRFAP1L1, MRNIP, MRPL13, MRPL44, MRPL57, MRPS35, MRTO4, MSL2, MSRA, MTAP, MTDH, MTERF3, MTERF4, MTHFD2L, MTMR10, MTMR2, MTO1, MTREX, MTRF1L, MTRFR, MTRR, MYB, MYC, MYCBP2, MYD88, MYL12A, MYL12B, MYLIP, MYO1B, MYO1E, N4BP2, N4BP2L1, NAA15, NAA30, NAA38, NAA50, NADK2, NAGK, NAMPT, NAP1L1, NAP1L4, NARS2, NBAS, NBPF12, NCAPG, NCBP1, NCBP2AS2, NCK1, NCK2, NCOA2, NCOA3, NCOA7, NCOR1, NCSTN, NDE1, NDRG1, NDUFA2, NDUFAF1, NDUFAF2, NDUFAF7, NDUFB1, NDUFB2, NDUFC2, NDUFV2, NDUFV3, NECTIN3, NEDD1, NEK7, NEK9, NEMP2, NFAT5, NFE2L1, NFE2L2, NFIL3, NFKB1, NFS1, NFU1, NFYA, NGLY1, NGRN, NHLRC2, NHLRC3, NIN, NIP7, NIPAL2, NIPBL, NIPSNAP3A, NIPSNAP3B, NKTR, NLN, NNT, NOA1, NOCT, NOG, NOL7, NOL8, NOP14, NOP2, NOTCH2, NPAT, NR3C1, NREP, NRROS, NSD2, NSD3, NSMAF, NSMCE3, NSRP1, NSUN2, NT5C2, NT5E, NUCLEOLIN, NUDCD2, NUDT3, NUDT4B, NUDT5, NUDT6, NUFIP2, NUP160, NUP188, NUP85, NUSAP1, OARD1, OCIAD1, OGT, OIP5, OLA1, ORC2, ORC6, ORMDL1, OSBPL8, OSGIN2, OTUD1, OTUD4, OTULIN, OXCT1, OXSM, P2RY1, P3H1, PAFAH1B1, PAICS, PAIP1, PAK2, PALB2, PAN3, PANX1, PAPOLA, PAPSS1, PARK7, PARL, PARP14, PARP15, PARP16, PARP8, PATZ1, PAWR, PAX5, PAX6, PAXBP1, PBK, PBLD, PBRM1, PBX3, PCBP1, PCDHGC3, PCMT1, PCMTD1, PCNA, PCNX4, PDCD2, PDCD6IP, PDE12, PDE3B, PDE4DIP, PDE7A, PDF, PDHX, PDIA3, PDLIM5, PDS5A, PDZD8, PEBP1, PELI2, PEX13, PFKM, PFN4, PGAP1, PGGT1B, PGM1, PGM2, PGRMC2, PHC2, PHF10, PHF19, PHF6, PHIP, PHKB, PHLPP1, PHTF1, PHTF2, PIAS2, PIGF, PIGP, PIGY, PIK3AP1, PIK3CA, PIK3CD, PIK3R1, PIKFYVE, PITHD1, PITPNC1, PJA2, PKD2, PKN2, PLCL2, PLD1, PLEKHA3, PLEKHO1, PLK4, PLPP1, PLPP5, PLXDC2, PLXNC1, PM20D2, PMS1, PNO1, POFUT3, POFUT4, POGLUT3, POLDIP3, POLE2, POLG2, POLH, POLR1D, POLR3K, POMP, PON2, POU2F1, PPA2, PPAT, PPCS, PPFIBP1, PPID, PPM1D, PPM1K, PPM1L, PPP1CB, PPP1CC, PPP1R12A, PPP1R18, PPP2R5A, PPP2R5C, PPP3CA, PPP3CC, PPP3R1, PPP4R3A, PPP6R1, PRC1, PRDM2, PRDX1, PRDX6, PRIMPOL, PRKAA1, PRKACB, PRKAR1A, PRKCE, PRKDC, PRKG1, PRMT9, PROM1, PROSER1, PRP4K, PRPF38B, PRPF39, PRPF40A, PRSS12, PSAT1, PSD3, PSIP1, PSMD14, PSMD6, PSME4, PSMG1, PSMG2, PTBP2, PTBP3, PTCH1, PTDSS1, PTEN, PTGER4, PTGR3, PTMA, PTPMT1, PTPN12, PTPN13, PTPN6, PTPN9, PTPRG, PTPRK, PTPRR, PTTG1, PURA, PUS10, PXK, PXT1, PYM1, QDPR, QKI, QNG1, QTMAN, R3HDM1, RAB10, RAB2A, RAB33B, RAB9A, RABGAP1L, RABGEF1, RAD1, RAD17, RAD23B, RAD50, RAD51, RAD52, RAD54B, RADX, RALBP1, RALGAPA1, RANBP2, RANBP9, RAP1B, RAP1GDS1, RAP2B, RAPGEF6, RARS2, RASSF1, RASSF3, RASSF5, RAVER2, RB1CC1, RBBP4, RBBP6, RBBP8, RBKS, RBM14, RBM15, RBM25, RBM26, RBM33, RBM34, RBM43, RBM5, RBPJ, RC3H2, RCC1, RCL1, RCSD1, RDX, REEP3, REL, RELCH, RELT, RERE, RESF1, REST, REV3L, RFTN1, RFX3, RFX7, RFX8, RGPD2, RGS2, RHOBTB1, RHOBTB3, RHOH, RIC1, RICTOR, RIF1, RIPK2, RIPOR2, RMI1, RMND5A, RNASEH2B, RNASET2, RNF103, RNF103-CHMP3, RNF11, RNF115, RNF125, RNF135, RNF138, RNF139, RNF145, RNF146, RNF149, RNF170, RNF19A, RNF19B, RNF220, RNF34, RNF38, RNF7, RNMT, RO60, ROBO1, ROCK1, ROMO1, RPAP2, RPF2, RPL13, RPL36AL, RPLP1, RPRD1A, RPRD2, RPS12, RPS20, RPS27L, RPS6KB1, RPS8, RRAGA, RRAS2, RREB1, RRM2, RRM2B, RRP8, RSBN1, RSBN1L, RSL24D1, RTF1, RUFY1, RUFY3, RUNX1, RUNX2, RWDD1, RWDD4, RYBP, SAMD4A, SANBR, SAP30, SATB1, SAV1, SC5D, SCAF11, SCAF4, SCAMP1, SCAND1, SCCPDH, SCFD1, SCLT1, SCML4, SCO1, SCRN3, SCYL2, SDCBP, SDHA, SEC22C, SEC23A, SEC24A, SEC24B, SEC31A, SEC62, SELENOI, SELENOT, SEMA3A, SENP1, SENP5, SENP6, SEPSECS, SERBP1, SERINC5, SESN1, SESTD1, SET, SETD1B, SETD2, SETD3, SETD5, SETD7, SETD9, SF3B3, SFT2D1, SFXN2, SGK1, SGK3, SGMS1, SGTB, SH3GLB1, SH3YL1, SHLD2, SHPRH, SIAH1, SIAH2, SIK2, SIKE1, SINHCAF, SIRT1, SKA3, SLAIN2, SLBP, SLC11A2, SLC12A2, SLC16A1, SLC17A5, SLC19A2, SLC1A4, SLC20A1, SLC20A2, SLC25A21, SLC25A24, SLC25A32, SLC25A36, SLC25A40, SLC27A2, SLC27A3, SLC2A13, SLC33A1, SLC35A3, SLC35D1, SLC35E2B, SLC35F2, SLC35F5, SLC38A1, SLC38A2, SLC39A6, SLC39A8, SLC4A7, SLC5A6, SLC71A1, SLC7A6, SLC9B2, SLF1, SLFN11, SLK, SLTM, SLX1A, SMAD1, SMAD2, SMAD4, SMAP1, SMAP2, SMARCA2, SMARCA5, SMARCC1, SMARCE1, SMC4, SMC5, SMC6, SMCHD1, SMCO4, SMIM13, SMIM14, SMIM15, SMIM19, SND1, SNRNP25, SNTB1, SNX13, SNX14, SNX25, SNX30, SNX5, SOCS4, SOCS6, SOD2, SON, SOS1, SOWAHD, SOX11, SPAG5, SPART, SPAST, SPATS2, SPATS2L, SPCS1, SPCS3, SPEN, SPG11, SPG21, SPIN4, SPN, SPPL2B, SPRED1, SPRY2, SPRY4, SPTBN1, SPTLC2, SQLE, SRD5A1, SREBF2, SREK1, SRI, SRP72, SRSF1, SRSF11, SRSF8, SS18, SSBP2, SSH2, ST13, ST3GAL1, ST6GAL1, ST7L, ST8SIA4, STAG1, STAG2, STAM, STAM2, STAMBPL1, STARD4, STAU2, STC2, STIM2, STK10, STK17B, STK26, STK35, STK38, STK39, STN1, STRN, STT3B, STX10, STXBP5, SUCO, SULT1A1, SUPT3H, SUZ12, SYK, SYNCRIP, SYPL1, SYT1, TAB2, TADA1, TADA2A, TAF12, TAF15, TAF1D, TAF5L, TAF9, TAPT1, TASL, TASOR2, TBC1D1, TBC1D14, TBC1D20, TBC1D30, TBC1D4, TBC1D5, TBC1D7, TBC1D8, TBC1D9, TBCA, TBCK, TBK1, TBXAS1, TCAF1, TCEA1, TCF12, TCHP, TCP1, TDP2, TEC, TENM4, TENT5A, TEP1, TERF2IP, TET2, TEX10, TFAP2A, TFRC, TGFBR2, TGIF1, TGS1, THAP4, THAP6, THAP9, THOC7, THUMPD2, TICRR, TIFA, TIGD4, TIGD6, TIMM9, TIPARP, TJP2, TLE4, TLK1, TM2D3, TM9SF3, TMA16, TMCO1, TMED5, TMEM117, TMEM123, TMEM131, TMEM131L, TMEM165, TMEM230, TMEM237, TMEM248, TMEM267, TMEM35B, TMEM41A, TMEM41B, TMEM50B, TMEM62, TMEM64, TMEM65, TMEM68, TMEM70, TMF1, TMPO, TMPPE, TMSB4X, TMX4, TNFAIP8, TNKS2, TNPO1, TNRC18, TOB1, TOB2, TOMM20, TOMM70, TOP2B, TOP6BL, TOR1AIP1, TOX, TP53BP2, TP53I13, TPBG, TPD52, TPGS2, TPK1, TPR, TPST1, TRAM1, TRAPPC11, TRAPPC6B, TRAPPC8, TRHDE, TRIB2, TRIM24, TRIM25, TRIM27, TRIM33, TRIM37, TRIM59, TRIM9, TRMT61B, TRPM7, TSC22D1, TSC22D2, TSEN15, TSHZ1, TSPAN14, TSPYL1, TTC13, TTC17, TTC21B, TTC3, TTC39C, TTC7A, TTC9C, TTL, TTPA, TUBA1B, TUBA8, TUBB6, TUT4, TUT7, TWF1, TWIST1, TWSG1, TXN, TXNDC16, TYMS, TYW5, UBA2, UBA5, UBAP2, UBAP2L, UBASH3B, UBE2D2, UBE2D3, UBE2E3, UBE2J1, UBE2K, UBE2N, UBE2Q2, UBE3D, UBL3, UBN2, UBP1, UBQLN2, UBR4, UBR5, UBR7, UBTF, UBXN2A, UBXN7, UCHL5, UCK2, UFL1, UGCG, UGDH, UHRF2, UIMC1, UNC50, UQCC3, UQCC6, URB2, USO1, USP1, USP12, USP13, USP15, USP24, USP25, USP3, USP34, USP37, USP38, USP4, USP43, USP45, USP47, USP53, USP7, VAT1L, VAV3, VCAN, VCL, VCPIP1, VDAC1, VDAC2, VEZT, VGLL4, VLDLR, VPS13B, VPS13C, VPS26A, VPS29, VPS35, VPS37A, VPS45, VPS54, VRK2, VSIG10, VWA8, WAC, WAPL, WASF1, WASHC4, WASL, WBP4, WDFY3, WDFY4, WDHD1, WDR26, WDR27, WDR33, WDR4, WDR44, WDR74, WDR76, WDR77, WDR82, WEE1, WNK1, WRNIP1, WTAP, XBP1, XPO1, XPO5, XPO6, XRN1, YAE1, YAF2, YBX3, YTHDF3, YWHAE, YWHAZ, YY1AP1, ZBTB1, ZBTB10, ZBTB2, ZBTB25, ZBTB35, ZC2HC1A, ZC3H12C, ZC3H6, ZC3HAV1, ZC3HAV1L, ZC4H2, ZCCHC2, ZCCHC3, ZCCHC7, ZCCHC8, ZCCHC9, ZDBF2, ZDHHC2, ZDHHC21, ZDHHC5, ZEB2, ZFAND5, ZFC3H1, ZFHX3, ZFP30, ZFP36L1, ZFP36L2, ZFPM2, ZFR, ZFX, ZFYVE16, ZFYVE9, ZHX2, ZMAT3, ZMYND11, ZMYND8, ZNF107, ZNF143, ZNF197, ZNF217, ZNF22, ZNF280D, ZNF292, ZNF326, ZNF33B, ZNF367, ZNF398, ZNF410, ZNF425, ZNF462, ZNF496, ZNF518A, ZNF592, ZNF638, ZNF639, ZNF644, ZNF655, ZNF706, ZNF708, ZNF740, ZNF747, ZNF800, ZNF804A, ZNF891, ZNF91, ZNF92, ZNFX1, ZNRF1, ZSCAN2, ZSCAN26, ZSCAN9, ZSWIM6, ZSWIM7
Column: mmc2.xls-SEM_siMLL-AF4-MLL-AF4_gene_targets_with_decrease_in_MLL-AF4_ChIP-seq_signal_2198_unique
Caption: (Figure 1C), we identified 4,427 peaks and a gene set of 2,597 unique genes (**Table S1**)  Table S1. MLL-FP Gene Target Lists, Related to Figures 1 and 4

Genes (330): AASDH, ABCE1, ABITRAM, ABLIM1, ABT1, ACAD11, ACOT13, ADAMTS6, AFF3, AIMP1, AKR1A1, ANAPC10, AP4B1, APEX1, ARFIP1, ARHGAP25, ARL6IP5, ARLN, ATG4C, ATM, ATP5IF1, ATP5MC2, ATP6V1A, ATXN7L1, AURKA, BCL6, BKGD, BLOC1S6, BRIX1, BTD, C11orf71, C12orf60, C17orf75, C4orf33, C5orf22, C9orf85, CASP8, CBX5, CCDC77, CCDC83, CCNE2, CCNK, CDC40, CHMP5, CIRSR, CISD1, CLASP2, CLEC2D, COPA, CRB1, CRIPT, CSTF1, CTDSPL2, CTH, DAB2, DAD1, DARS2, DBF4B, DCLRE1B, DCP1A, DCTN5, DDIT4, DDX41, DDX5, DERL1, DHFR2, DIPK2A, DNAAF10, DNAJC24, DNAJC27, DPH5, DUSP10, DYNC2H1, E2F8, EFCAB7, EIF2S1, ELL3, EPC1, ERCC8, ESF1, EVL, FAM227B, FANCM, FBXO8, FES, FKBP15, FKBP3, FNTB, FUBP1, GABPB2, GANC, GAR1, GGPS1, GIN1, GINS1, GNAI3, GON7, GPATCH11, GPBP1, GPBP1L1, GPN3, GRAPL, H2AZ1, HACL1, HARS1, HARS2, HAUS1, HEBP1, HELQ, HIBCH, HNRNPA1, HSD17B11, HSPA1B, HSPA8, IARS1, IFT74, IFT80, IK, IMMP1L, INKA2, INTS12, INTS9, INVS, ITGB3BP, KBTBD3, KIAA0586, KIF18A, KIF9, KLF7, KLHL28, KLRC4-KLRK1, KNTC1, LCA5, LCP1, LIMD1, LNP1, LOC728743, LRRC40, LSM7, LTAP1, LYRM2, MAD2L1, MAGOHB, MAPKBP1, MAPRE2, MBD4, METTL3, MFAP3, MFSD8, MGME1, MINDY1, MLH1, MRPL17, MRPL18, MRPL50, MRPS16, MRPS18C, MRPS27, MTBP, MTF2, MTHFD1, MTIF2, NACA, NCBP2, NDUFAF5, NDUFC1, NDUFS1, NDUFS5, NECAP1, NEMF, NFKBIZ, NLRP3, NME1, NSL1, NSUN3, NUDT9, NUP214, NUP88, NVL, ODR4, ORC3, ORC4, OSGEP, OTUD6B, PALM2AKAP2, PCDH18, PCYT1A, PEX2, PEX3, PHACTR4, PIERCE2, PIGB, PIGK, PIGL, PIGN, PILRB, PKM, PLEK, POLK, POLR1F, POLR2B, POLR3C, POLR3G, PPIH, PPIP5K2, PREPL, PRPF3, PRUNE1, PSMA1, PSMA5, PSMA6, PSPH, PTCD2, PUM1, RAB30, RACK1, RAD51AP1, RAD9B, RASGRP3, RBM7, RCHY1, RFC4, RIMOC1, RIOK2, RNF111, RPAIN, RPL37, RPL4, RPL7L1, RPL9, RPS27A, RRM1, RSRC2, RTN4, RTTN, RUBCN, SAR1B, SCAND3, SCIMP, SDCCAG8, SDHAF2, SEC11A, SEC23IP, SEC61B, SERF2, SF3B1, SGO1, SKIC3, SKIDA1, SKP2, SLA, SLC30A6, SLC31A1, SLC3A2, SMIM26, SNRPF, SNW1, SP100, SPRTN, SREK1IP1, SRGN, SRP14, SRP54, SRSF3, STRAP, SUPT16H, TAF11, TAMM41, TANK, TARS1, TATDN3, TBC1D15, TBCC, TEFM, TFAM, TFB2M, THAP2, THAP5, THOC1, THRAP3, TIMMDC1, TMA7, TMEM116, TMEM60, TMEM87A, TOGARAM1, TOMM5, TRAF3IP2, TRIAP1, TRIP4, TRNAU1AP, TSLIG3A, TSTD2, TTF2, TUBD1, TYW1B, UBL7, UNC79, UQCRH, USP16, USPL1, UTP3, VIRMA, VPS4B, WASHC2C, WBP11, WDR12, WDR20, WDR53, WDR75, XPNPEP3, XRCC6, YME1L1, ZBED11, ZBED5, ZC3H12D, ZC3H15, ZKSCAN8, ZMPSTE24, ZNF10, ZNF189, ZNF277, ZNF431, ZNF529, ZNF546, ZNF566, ZNF714, ZRSR2, ZSCAN16, ZWILCH
Column: mmc2.xls-SEM_siMLL-AF4-MLL-AF4_gene_targets_with_increase_in_MLL-AF4_ChIP-seq_signal_371_unique
Caption: (Figure 1C), we identified 4,427 peaks and a gene set of 2,597 unique genes (**Table S1**)  Table S1. MLL-FP Gene Target Lists, Related to Figures 1 and 4

Genes (25): ARHGAP15, ARHGEF6, BTN3A2, C18orf54, C8orf44-SGK3, CSNK1A1, DCDC1, DNAJB4, DPT, EXO1, HDAC9, HPS4, KLRC4, MAP1LC3B2, MAP3K7CL, PIK3CG, PRICKLE2, RGS1, SLAIN1, SLC7A11, SNRNP27, TMEM69, TSLIG1, ZNF573, ZZZ3
Column: mmc2.xls-SEM_siMLL-AF4-MLL-AF4_gene_targets_with_no_change_in_MLL-AF4_ChIP-seq_signal_28_unique
Caption: (Figure 1C), we identified 4,427 peaks and a gene set of 2,597 unique genes (**Table S1**)  Table S1. MLL-FP Gene Target Lists, Related to Figures 1 and 4

Genes (676): AAK1, ABCB10, ABHD12, ABHD15, ABHD17B, ABHD4, ACACA, ACSL1, ACSL3, ADAM10, ADAM17, ADIPOR2, AFF1, AFG2B, AHCTF1, AKR1A1, ALG2, AMD1, AMMECR1, ANKRD28, ANO6, ANP32B, ANXA2R, APBA1, APBB1IP, APOLD1, ARAP2, ARF6, ARHGAP11A, ARHGAP11B, ARHGAP18, ARHGAP21, ARHGDIA, ARHGDIB, ARHGEF6, ARID1B, ARID2, ARID5B, ARL6IP1, ARPP21, ASAP2, ASPH, ATAD2, ATAD5, ATF4, ATP5IF1, ATP8A1, ATRAID, ATXN2, AURKA, BAG2, BAG4, BAHCC1, BARD1, BAZ1B, BBX, BCAT1, BCL11A, BCL2, BCL7A, BEND4, BHLHE41, BICC1, BICD1, BMP2K, BMPR1A, BMPR2, BRD2, BRIP1, BRIX1, BTBD7, C15orf61, C18orf54, C1orf21, C2orf69, C6orf120, C9orf40, CACNB3, CACNB4, CALM2, CAMK1D, CAMK2D, CAMSAP2, CASK, CASP3, CCNA2, CCNB2, CCND3, CCNJ, CCPG1, CCT5, CD109, CDC25A, CDC42EP3, CDCA4, CDK13, CDK14, CDK6, CDKN1B, CDKN2A, CDKN2AIP, CDKN2C, CDKN3, CELF2, CENPF, CENPL, CEP55, CEP76, CEP78, CEP85L, CETN3, CGAS, CGGBP1, CHST11, CHST15, CHSY1, CIP2A, CITED2, CKS2, CLEC14A, CLEC2B, CLIC4, CLK1, CNBP, CNKSR3, CNST, COA6, COQ8A, CPEB2, CPEB3, CPNE8, CRKL, CRTC3, CRYBG3, CSKMT, CSTF1, CTH, CTSC, CYP2R1, CYTH1, DAB2, DAD1, DARS2, DBF4, DCAF16, DCLRE1B, DDIT4, DEK, DEPDC1, DEPDC1B, DESI2, DGKD, DHFR2, DIAPH1, DIPK2A, DIS3L, DNAJB9, DNAJC9, DOCK11, DOCK4, DOCK8, DONSON, DPYSL2, DPYSL3, DR1, DSCC1, DSE, DTNA, DUSP14, DUSP6, DUT, DYNLT2, DYRK1A, E2F8, EEA1, EEF1A1, EEF1B2, EIF4A2, ELOVL6, EMB, EPRS1, EPS8, ERAP1, ERG, ESF1, ETV6, EVI2B, EVL, EXO1, EXO5, EZH2, FADS2, FAIM, FAM111A, FAM120A, FAM120AOS, FAM53B, FAM78A, FAR2, FASTKD3, FBXL5, FBXO11, FBXO42, FBXO45, FBXO5, FBXW11, FBXW7, FCHSD2, FDFT1, FEM1B, FGD6, FHL1, FKBP3, FLI1, FLT3, FMNL2, FOSL2, FOXN2, FOXO3, FOXP1, FUT4, FUT8, FZD1, GABPB1, GALNT2, GALNT7, GAS1, GATC, GINS1, GJC1, GLMN, GMNN, GNAI1, GNAS, GNB4, GOLPH3, GON7, GPR63, GPT2, GPX1, GREM1, GUCY1A1, H2AZ1, H2BC12, H2BC5, H3C4, HACD2, HADH, HAPSTR1, HASPIN, HBEGF, HHEX, HIPK3, HIVEP2, HLX, HMGA2, HMGB2, HMMR, HMX3, HNRNPDL, HNRNPF, HOPX, HOXA10, HOXA7, HOXA9, HS2ST1, HSP90AA1, HSPA1B, HSPA8, HSPD1, HYLS1, IARS1, ID2, ID3, IER2, IGF1R, IGF2BP3, IKBIP, IKZF1, ILK, IP6K1, IRAG2, IRAK3, IRF1, IRF2, IRF2BP2, IRS1, ITGA2, ITGB1BP1, ITGB5, ITGB8, ITPR1, ITPRIPL1, ITSN2, JMJD1C, KAT6A, KCTD3, KDM6A, KHDC1, KIF11, KIF13A, KIF18A, KIF20B, KIF5B, KLF6, KLHL11, KLHL9, KLRC4, KLRC4-KLRK1, KLRK1, L3MBTL3, LAMP5, LARP1B, LAT2, LATS1, LCOR, LDHA, LEF1, LEMD3, LIPT1, LMNB1, LMO2, LRCH1, LRCH3, LRIG1, LRR1, LRRC1, LRRC8C, LRRC8D, LRRK1, MACIR, MACROH2A1, MAD2L1, MAGI3, MAML3, MAP2K1, MAP3K1, MAP3K20, MAP3K5, MAP4K4, MARS2, MAT2A, MBLAC2, MBNL1, MBNL3, MBOAT1, MBP, MCL1, MCM4, MDGA2, MED12L, MED13L, MEF2C, MEIS1, MELK, METAP1, METTL23, MFAP3, MGAT2, MGAT4A, MGME1, MICAL1, MIDEAS, MMP14, MOB3B, MRC2, MRPL17, MRPL18, MRPL44, MRPL57, MSL2, MTDH, MTERF3, MTHFD1, MTMR10, MTRFR, MTRR, MYC, MYLIP, MYO1E, NAGK, NCAPG, NCK1, NCK2, NCOA7, NCOR1, NDE1, NDUFC1, NECTIN3, NFIL3, NIN, NLRP3, NOCT, NOG, NOTCH2, NR3C1, NSD2, NSMAF, NT5E, NUDCD2, NUSAP1, OGT, OTUD1, P2RY1, PAICS, PAN3, PAX5, PAX6, PBK, PBX3, PCDHGC3, PCMT1, PDCD2, PDE3B, PDE7A, PDF, PDS5A, PDZD8, PELI2, PGM2, PHC2, PHF10, PHIP, PHLPP1, PIK3CG, PKD2, PLD1, PLEK, PLEKHO1, PLK4, PLXDC2, PLXNC1, PM20D2, POFUT3, POLH, POLR3K, PPAT, PPID, PPM1L, PPP1CC, PPP1R18, PPP2R5A, PPP2R5C, PPP3CA, PPP3CC, PPP3R1, PRC1, PRDX1, PROM1, PRSS12, PSAT1, PSIP1, PSPH, PTGR3, PTPN13, PTPN6, PTPN9, PTPRG, PTTG1, PURA, PXK, QKI, QNG1, RAB10, RAB33B, RAD54B, RANBP9, RAP2B, RASSF1, RASSF3, RASSF5, RAVER2, RBBP8, RCC1, RDX, RESF1, REV3L, RFC4, RFTN1, RMI1, RNASEH2B, RNF125, RNF135, RNF139, RNF220, RNF38, ROBO1, RPL13, RPL9, RPRD2, RPS8, RRAS2, RRM2, RRP8, RSBN1L, RSL24D1, RUNX1, RUNX2, SAMD4A, SAP30, SATB1, SAV1, SCAND1, SEC31A, SEMA3A, SENP6, SERBP1, SERINC5, SESTD1, SF3B3, SGK1, SGMS1, SGO1, SGTB, SIAH1, SIAH2, SINHCAF, SIRT1, SKA3, SKP2, SLAIN1, SLBP, SLC12A2, SLC19A2, SLC1A4, SLC20A1, SLC27A2, SLC27A3, SLC38A1, SLC38A2, SLC3A2, SLC7A11, SLC9B2, SLFN11, SMARCA2, SMC4, SMC6, SMCHD1, SMCO4, SMIM15, SNRNP25, SNTB1, SNX25, SNX30, SNX5, SOCS6, SOD2, SOS1, SOWAHD, SOX11, SPAG5, SPATS2L, SPEN, SPIN4, SPN, SPRED1, SPRY2, SPRY4, SPTBN1, SQLE, ST3GAL1, ST8SIA4, STC2, STIM2, STK10, STK35, STT3B, STX10, STXBP5, SUPT3H, SUZ12, SYK, SYT1, TAF1D, TAF5L, TAPT1, TARS1, TBC1D1, TBC1D14, TBC1D20, TBC1D4, TBC1D8, TBC1D9, TBCC, TFAP2A, TFB2M, TFRC, TGFBR2, TICRR, TIPARP, TMEM35B, TMEM60, TMEM64, TMEM65, TMEM68, TMEM69, TMEM70, TNFAIP8, TNRC18, TOB1, TOB2, TOMM5, TPBG, TPD52, TPST1, TRHDE, TRIAP1, TRIM24, TRIM27, TRIM59, TRNAU1AP, TSC22D2, TSHZ1, TSPAN14, TUBA1B, TUBA8, TUBB6, TUBD1, TWF1, TWIST1, TWSG1, TYMS, UBASH3B, UBE2J1, UBL3, UBR7, UBTF, UNC79, UQCC3, URB2, USP1, USP43, VAV3, VCAN, VCL, VLDLR, VSIG10, WAPL, WDFY3, WDR27, WDR77, WEE1, WNK1, WTAP, XBP1, XPO1, YBX3, YWHAE, ZBTB1, ZBTB10, ZBTB25, ZBTB35, ZC3H12C, ZC3H12D, ZC3HAV1, ZCCHC2, ZCCHC3, ZCCHC7, ZCCHC8, ZCCHC9, ZEB2, ZFHX3, ZFP36L2, ZFPM2, ZFX, ZFYVE16, ZFYVE9, ZNF143, ZNF22, ZNF367, ZNF398, ZNF639, ZNF800, ZNF92, ZSCAN16, ZSWIM6
Column: mmc2.xls-SEM_siMLL-AF4-MLL-AF4_gene_targets_significantly_downregulated_739_unique
Caption: (Figure 1C), we identified 4,427 peaks and a gene set of 2,597 unique genes (**Table S1**)  Table S1. MLL-FP Gene Target Lists, Related to Figures 1 and 4

Genes (294): ABL1, ABLIM1, ABRAXAS1, ACAA2, ACBD5, ADAM22, ADAMTS6, ADAT2, ADD3, ADPRM, AFF3, AFF4, AHI1, AK3, AK4, AK5, ALDH3A2, ALDOA, ANKRD44, ANXA5, AP4B1, AP5M1, APBB2, ARHGAP15, ARHGAP25, ARHGEF12, ARL14EP, ARL8B, ARRDC3, ARSG, ASAH1, ATG4B, ATM, ATOSA, ATP2C1, ATP6V1A, ATRNL1, ATXN1, AVEN, B3GALNT2, B4GALT1, BABAM2, BACH2, BCAP29, BCL2L11, BCL2L13, BLK, BLOC1S6, BTG1, C11orf71, CARF, CASP6, CASP8, CAT, CCDC47, CCDC50, CCNK, CD47, CD96, CEP95, CFLAR, CHD1L, CHMP5, CLASP2, CLEC2D, CLOCK, CLTC, CNOT8, CORO1C, CRTAP, CTBS, CTR9, CXCR4, CXXC5, CYFIP1, DAP3, DCLRE1C, DDX19B, DECR1, DGKE, DGKZ, DICER1, DRC8, E2F5, EAF2, ECI2, EGR1, ELL3, ERP29, EZR, FBXL17, FBXO30, FILIP1L, FNBP1, FNIP1, FOXP2, FRMD4B, FYTTD1, GANC, GCLM, GCNT1, GLB1, GNAQ, GOLM2, GPHN, GSR, HIPK2, HMBOX1, HMCES, HPS4, HSPA4, IFT122, IFT74, IGFBP7, IKZF2, IL6ST, INKA2, INTS9, INVS, ITFG1, ITGAL, JAK2, KANSL1L, KATNAL1, KDM2A, KDM5A, KIAA0586, KIAA0825, KIF21A, LCK, LCP1, LDLRAD4, LIMD1, LNPEP, LOC728743, LRRC8B, MANBA, MAP3K8, MAPKAPK5, MAPKBP1, MAPRE2, MARCKS, MBD4, MBD5, MCOLN2, MIPOL1, MLLT11, MMAA, MPC2, MSRA, MTF2, MYD88, MYO1B, N4BP2L1, NAA38, NAMPT, NBAS, NCSTN, NDRG1, NDUFS1, NEMF, NFAT5, NFYA, NGLY1, NIPSNAP3B, NKTR, NT5C2, OCIAD1, ORC3, PARP14, PARP15, PBLD, PCYT1A, PDIA3, PEX2, PGGT1B, PGM1, PHACTR4, PHF19, PHKB, PHTF1, PIAS2, PIGB, PIGN, PIK3R1, PILRB, PJA2, PON2, PPA2, PPIP5K2, PRICKLE2, PRKAR1A, PSMA1, PSMA5, PSMA6, PSMD14, PSMD6, PSME4, PTCH1, PTGER4, PTPRK, R3HDM1, RAD23B, RBM43, RBPJ, REEP3, REL, RELT, RFX8, RGS1, RHOBTB1, RHOBTB3, RNMT, RPAIN, RREB1, RRM2B, RUBCN, RUFY1, SANBR, SCCPDH, SCIMP, SCML4, SDCCAG8, SEC62, SLA, SLC17A5, SLC25A24, SLC35D1, SLC39A8, SLC7A6, SMAP2, SMARCE1, SMIM14, SNX14, SP100, SPART, SPATS2, SPG11, SPG21, SPPL2B, SRGN, SS18, SSBP2, SSH2, ST6GAL1, STAM, STAM2, STAMBPL1, STK38, SUCO, TBC1D15, TBC1D30, TBC1D7, TBK1, TENM4, TET2, TIFA, TJP2, TMEM131L, TMEM50B, TMEM62, TMEM87A, TMPPE, TMX4, TOP2B, TRIB2, TRIP4, TTC3, TTC39C, TTC7A, TUT4, UCK2, UGDH, UHRF2, USP12, USP3, VAT1L, VEZT, VPS13C, VWA8, WASHC2C, WDFY4, WDR26, YWHAZ, YY1AP1, ZC4H2, ZDBF2, ZMAT3, ZNF10, ZNF292, ZNF496, ZNF747, ZSCAN2, ZSCAN9
Column: mmc2.xls-SEM_siMLL-AF4-MLL-AF4_gene_targets_signficantly_upregulated_313_unique
Caption: (Figure 1C), we identified 4,427 peaks and a gene set of 2,597 unique genes (**Table S1**)  Table S1. MLL-FP Gene Target Lists, Related to Figures 1 and 4

Paper: PMC5263239 (part 3 of 5)
